Gene lists read by software from the paper's tables and supplementary files (Rummagene). Names were converted to human gene symbols, whatever the organism studied; row order is not kept.

Genes (5): GH1, VTN, CPS1, PLN, ELN
Column: fpls-06-00070.nxml--VN
Caption: measured for the two clipping treatments are presented for all the VN combinations (Table **3**)  Harvest index for all the VN combinations of ClipInflo (EHN, ELN, GHN and PHN) and ClipFB (EHN, ELN, GHN, GLN, PHN, PLN) experimentsEHNELNGHNGLNPHNPLNVN

Paper: PMC4338677
